Paper: PMC2596175
Gene lists read by software from the paper's tables and supplementary files (Rummagene). Names were converted to human gene symbols, whatever the organism studied; row order is not kept.

Column: 1471-2407-8-343.nxml--Symbol
Caption: TaqMan assays for GUSB, RPLP0 and UBB (Applied Biosystems, Foster City, CA, USA) (Table **2**)  Gene expression assays used for QRT-PCRGUSBRPLP0UBBBCL2ESR1PGRSCUBE2ERBB2GRB7AURKABIRC5CCNB1MKI67MYBL2
Genes (14): ERBB2 MYBL2 AURKA RPLP0 GRB7 BIRC5 PGR SCUBE2 MKI67 UBB CCNB1 GUSB ESR1 BCL2
